Paper: PMC12005809
Source: Rummagene, which extracts columns of genes from supplementary tables. Genes are given as human symbols even where the study used another organism, and not in the table's order.

Column: ADVS-12-2415520-s001.pdf-9-Atom_list
Genes (8): C3, C2, C4A, C5, C12orf57, HM13, C6, C9

Column: ADVS-12-2415520-s001.pdf-10-Atom_list
Genes (9): C3, SUPT20H, PLAC8, C5, C9, C4A, C6, C12orf57, C2
